Paper: PMC7898721 (part 2 of 4)
Source: Rummagene, which extracts columns of genes from supplementary tables. Genes are given as human symbols even where the study used another organism, and not in the table's order.

Column: STEM-39-156-s013.xlsx-Supplementary_Table_1-UMAP_analysis
Caption: = 3.07 × 10−10 and P = 3.62 × 10−9, respectively (Figure S1B and **Table S1**)  Supplementary Table 1 The DEGs in each cluster of FD‐EpCAM + cells (P2) and primary 2D‐AT1‐like cells. In the UMAP analysis, “pct. 1” is the proportion of cells that express the corresponding gene in the target cluster, as labeled in the “cluster” column. “pct.2” is the proportion of cells that express the gene in the other clusters. In the GSEA, “rank” indicates the order of the log difference in the average gene expression  Click here for additional data file
Genes (2125): AARSD1, AASDHPPT, AASS, ABCA5, ABCD3, ABHD10, ABHD16A, ABI2, ABLIM1, ABT1, ACAA2, ACACA, ACADVL, ACAT2, ACBD3, ACLY, ACO2, ACOT7, ACP1, ACSL1, ACSL4, ACSL5, ACTA1, ACTB, ACTG1, ACTL6A, ACTR10, ACTR1A, ADA, ADGRF5, ADGRG1, ADGRV1, ADH5, ADI1, ADIPOR1, ADISSP, ADK, ADSL, AFF4, AFTPH, AGER, AGO1, AHCYL1, AHR, AHSA1, AIFM1, AIP, AJUBA, AK6, AKAP13, AKAP8L, AKR1A1, AKR1B1, AKR1C1, AKR1C2, AKR1C3, AKR1C4, AKR7A2, ALCAM, ALDH18A1, ALDH1A1, ALDH7A1, ALDOA, ALDOC, ALG8, AMACR, AMD1, AMN1, AMOTL2, AMPH, ANAPC11, ANAPC13, ANAPC5, ANGPT2, ANK2, ANKHD1, ANKRD1, ANKRD13A, ANKRD17, ANKRD50, ANLN, ANOS1, ANP32B, ANP32E, ANXA1, ANXA2, ANXA3, ANXA4, ANXA5, ANXA7, AP2M1, APCDD1, API5, APLP1, APLP2, APOBEC3B, APOE, APOO, AQP4, ARCN1, AREG, ARF4, ARF5, ARFGAP3, ARFGEF2, ARG2, ARGLU1, ARHGAP11A, ARHGDIB, ARHGEF12, ARHGEF7, ARIH1, ARL15, ARL4C, ARL5B, ARL6IP1, ARL6IP4, ARL6IP5, ARLN, ARMC8, ARPC1B, ARPC2, ARPC3, ARPC5, ARRDC3, ASAH1, ASCC3, ASCL1, ASF1B, ASH1L, ASNS, ASPM, ASXL1, ATAD1, ATAD2, ATF3, ATF4, ATF7IP, ATG4A, ATG4B, ATG4D, ATIC, ATL1, ATL2, ATP11A, ATP1B1, ATP1B3, ATP2A2, ATP2A3, ATP2B4, ATP5F1A, ATP5F1B, ATP5F1C, ATP5F1E, ATP5MC1, ATP5MC3, ATP5PB, ATP5PO, ATP6V0B, ATP6V0D1, ATP6V0E1, ATP6V0E2, ATP6V1A, ATP6V1B2, ATP6V1C2, ATP6V1E1, ATP6V1G1, ATP6V1H, ATP8A1, ATXN1, ATXN10, ATXN7L3B, AURKA, AURKAIP1, AURKB, AVPI1, B2M, B3GNT5, BAALC, BAAT, BACC1, BACH1, BAG1, BAMBI, BARD1, BAZ2B, BCAP31, BCAS4, BCAT1, BCCIP, BCL6, BEST1, BEX1, BEX2, BEX3, BIK, BIRC5, BLCAP, BLM, BLTP1, BMAL2, BMP2, BMP3, BMS1, BNIP3, BNIP3L, BPGM, BPTF, BRCA1, BRCA2, BRD8, BRIP1, BRK1, BSCL2, BSPRY, BTAF1, BTBD17, BTBD3, BTBD9, BTF3L4, BTG2, BTG3, BUB1, BUB1B, BUB3, BZW1, BZW2, C12orf75, C18orf32, C1QL1, C1orf116, C3, C4BPA, C9orf78, CA8, CACHD1, CACNA2D1, CACYBP, CADM1, CADPS2, CALCA, CALCB, CALM1, CALM2, CALM3, CALR, CALU, CAMK1D, CAP1, CAPN6, CAPZA2, CAPZB, CARD19, CAST, CAV1, CAV2, CAVIN2, CBFA2T2, CBX3, CBX5, CCDC124, CCDC18, CCDC186, CCDC28B, CCDC50, CCDC68, CCDC90B, CCDC92, CCN1, CCN2, CCNA2, CCNB1, CCNB2, CCND1, CCND2, CCND3, CCNI, CCNL1, CCPG1, CCSER2, CCT3, CCT4, CCT5, CCT6A, CCT7, CCT8, CCZ1, CCZ1B, CD200, CD24, CD2AP, CD46, CD47, CD55, CD59, CD63, CD9, CD99, CD99L2, CDC123, CDC20, CDC25C, CDC34, CDC42, CDC42EP3, CDC42SE1, CDC45, CDC50A, CDC7, CDCA2, CDCA3, CDCA4, CDCA7, CDCA7L, CDCA8, CDH1, CDH3, CDH7, CDK1, CDK5, CDK5RAP1, CDKN1A, CDKN3, CDS1, CDS2, CEACAM1, CEACAM6, CEBPD, CEBPG, CEMIP2, CENPA, CENPE, CENPF, CENPK, CENPM, CENPN, CENPU, CENPW, CENPX, CEP15, CEP55, CEP63, CFAP20, CFAP298, CFAP36, CFI, CFL1, CGN, CHAF1B, CHCHD2, CHCHD6, CHD2, CHD7, CHEK2, CHGA, CHLSN, CHMP2A, CHMP5, CHN1, CHN2, CHPT1, CHRDL1, CHRNA1, CHST7, CHURC1-FNTB, CIAO2B, CIAPIN1, CIB1, CIMIP2A, CIP2A, CISD1, CKAP2, CKAP2L, CKAP5, CKB, CKS1B, CKS2, CLCN3, CLDN1, CLDN4, CLDN5, CLDN6, CLDN7, CLDND1, CLIC4, CLIC5, CLIP1, CLPP, CLSPN, CLTB, CMAS, CMC2, CMIP, CNBP, CNIH4, CNKSR3, CNN3, CNOT7, CNTRL, COA1, COG5, COL18A1, COL2A1, COL4A3, COL8A1, COMMD4, COMMD5, COMMD6, COMMD9, COPB2, COPE, COPRS, COPS4, COPS6, COPS8, COQ10A, COQ9, CORO1B, COTL1, COX4I1, COX5A, COX5B, COX6A1, COX6C, COX7A2, COX7A2L, COX7B, COX8A, COXFA4, CPAP, CPD, CPE, CPM, CPNE1, CPSF3, CRABP2, CREB3L1, CREBRF, CRIP2, CRIPT, CRLF1, CRMP1, CSDE1, CSE1L, CSF3R, CSNK1E, CSRNP1, CSRP2, CST3, CSTB, CSTPP1, CTDSPL, CTH, CTNND1, CTPS1, CTSA, CTSH, CUEDC2, CUTA, CUTC, CUX1, CXCL1, CXCL17, CXCL2, CXXC4, CYB5A, CYB5R1, CYB5R3, CYBA, CYBRD1, CYC1, CYP4B1, CYRIB, DAAM1, DACH1, DALRD3, DAP, DAPK1, DBF4, DBI, DBN1, DBNDD1, DCAF13, DCK, DCP2, DCPH1, DCTN3, DCTPP1, DCUN1D5, DCX, DCXR, DDC, DDIT3, DDIT4, DDOST, DDX10, DDX17, DDX21, DDX24, DDX39A, DDX39B, DDX5, DEK, DENND5A, DEPDC1, DEPDC1B, DEPP1, DERA, DGUOK, DHCR24, DHPS, DHRS7, DIAPH2, DIAPH3, DLC1, DLGAP5, DLL3, DMD, DMXL2, DNAJA1, DNAJB1, DNAJB11, DNAJB6, DNAJC12, DNAJC9, DNM1L, DNMT1, DNTTIP1, DNTTIP2, DOLK, DPAGT1, DPCD, DPH5, DPYD, DRAM1, DRG1, DRG2, DSP, DST, DSTN, DTD1, DTYMK, DUSP1, DUSP10, DUSP23, DUSP6, DUT, DYNC1LI1, DYNC2I2, DYNLL1, DYNLRB1, DYNLT1, E2F8, EBNA1BP2, EBP, ECI1, ECT2, EDN1, EDN3, EEF1D, EEF1E1, EFCAB11, EFCAB14, EFEMP1, EFHB, EFNA1, EGFR, EGLN3, EGR1, EGR2, EHD2, EID1, EIF1B, EIF2AK3, EIF2B1, EIF2B2, EIF2B3, EIF2S2, EIF3D, EIF3H, EIF3L, EIF4A1, EIF4A3, EIF4B, EIF4E, EIF4E2, EIF4EBP1, EIF5, ELAPOR1, ELAVL4, ELF3, ELL2, ELMO2, EMG1, EMP2, ENC1, ENDOD1, ENO1, ENO3, ENOSF1, ENPP2, EP300, EPAS1, ERAL1, ERBIN, ERCC3, ERCC8, ERI3, ERLEC1, ERO1A, ERP27, ERRFI1, ESYT2, ETS2, ETV1, EXO1, EXOC3, EXOSC10, EXOSC4, EXOSC8, EZH2, EZR, F3, FABP5, FAHD1, FAM107B, FAM111B, FAM114A1, FAM120A, FAM13A, FAM149B1, FAM162A, FAM174A, FAM184A, FAM241B, FAM32A, FAM89B, FANCB, FANCD2, FANCI, FANCL, FANCM, FARSA, FARSB, FASN, FASTKD2, FASTKD5, FAT1, FBLN1, FBLN5, FBXL15, FBXL20, FBXO3, FBXO5, FBXO7, FBXO9, FBXW7, FCHO2, FDFT1, FDPS, FEN1, FGG, FIBP, FIG4, FKBP1A, FKBP1B, FKBP1C, FLNB, FLOT1, FLRT3, FMO1, FNBP1L, FNDC3B, FNIP2, FOLR1, FOSB, FOSL2, FOXA1, FOXM1, FOXP1, FREM2, FRY, FRYL, FSD1, FTH1, FTL, FUNDC1, FUNDC2, FUT1, FUT8, FXYD3, FXYD6, FYCO1, FYN, FZD2, FZD5, G0S2, G2E3, G3BP1, GABARAP, GABARAPL2, GADD45G, GAPDH, GASK1B, GCH1, GDAP1, GDE1, GDF15, GDI1, GDI2, GEM, GET1, GET1-SH3BGR, GET3, GFPT1, GFRA1, GFRA3, GGH, GHITM, GIGYF2, GINM1, GINS2, GJA1, GK, GLB1, GLCCI1, GLDC, GLG1, GMDS, GMFB, GMNN, GNAI2, GNAQ, GNB1, GNB2, GNG3, GNG8, GOLGA3, GOLGA8A, GOLGA8B, GOLGB1, GOLM1, GOT2, GPBAR1, GPC3, GPI, GPKOW, GPN1, GPRC5A, GPS1, GPS2, GPSM2, GRP, GSE1, GSN, GSTA4, GSTM3, GSTP1, GTF2A2, GTF3A, GTSE1, GUF1, GUK1, H2AC18, H2AC19, H2AC25, H2AC6, H2AX, H2AZ1, H2AZ2, H2BC21, H3-3A, H3-3B, H3-5, H4C3, HACD3, HADHA, HAGH, HAT1, HAUS1, HAX1, HBP1, HBS1L, HDAC2, HDDC2, HEATR5A, HELLS, HELZ, HEPACAM2, HERPUD1, HES1, HES6, HEXA, HEXB, HIBCH, HID1, HIGD1A, HIGD2A, HINT1, HJURP, HLA-A, HMG20B, HMGA1, HMGA2, HMGB1, HMGB2, HMGB3, HMGN1, HMGN2, HMGN3, HMMR, HNRNPA1, HNRNPA1L2, HNRNPA1L3, HNRNPA2B1, HNRNPR, HOPX, HP1BP3, HPCAL1, HPGD, HPRT1, HSBP1, HSD17B10, HSP90AB1, HSP90B1, HSPA13, HSPA8, HSPB1, HSPB8, HTATSF1, HUWE1, HYCC1, IARS1, ICA1, ICAM1, ICAM4, ID1, ID2, ID4, IDH2, IDH3G, IDI1, IFI30, IFITM1, IFITM2, IFITM3, IFNGR1, IFNGR2, IFT57, IGF2BP2, IGFBP2, IGFBP5, IGFBP7, IK, IL13RA1, IL1R1, IL6ST, ILF2, ILK, IMPA1, INIP, INSM1, IP6K2, IPO5, IQCJ-SCHIP1, IQGAP1, IRF2BP2, IRS1, IRS2, ISG15, ITGA1, ITGB1, ITGB1BP1, ITGB6, ITM2B, ITM2C, ITPKC, JAKMIP2, JAM3, JKAMP, JPT1, JUN, JUND, KANTR, KARS1, KCNH6, KCTD12, KDELR3, KDF1, KDM7A, KHNYN, KIAA1217, KIDINS220, KIF11, KIF14, KIF15, KIF18A, KIF19, KIF1A, KIF20A, KIF20B, KIF22, KIF23, KIF2C, KIF3A, KIF4A, KIF4B, KIF5C, KLC1, KLF5, KLF6, KLF9, KLHL12, KLHL24, KLHL5, KLK11, KLK12, KLK13, KMT2C, KNL1, KNSTRN, KNTC1, KPNA2, KPNA4, KREMEN1, KRT18, KRT19, KRT4, KRT7, KRT8, KRT80, KSR2, LAMA3, LAMC1, LAMP2, LAMTOR4, LAPTM4A, LARGE2, LARS1, LATS2, LBR, LCMT1, LDHB, LDLR, LDOC1, LEO1, LEPROTL1, LGMN, LHFPL6, LIFR, LIMA1, LIMD2, LIMK2, LIPA, LMO7, LNX2, LONP2, LPCAT1, LPIN2, LPP, LRR1, LRRC42, LRRC49, LRRC59, LRRC75A, LRRCC1, LRRFIP1, LRRK2, LRRN1, LSM3, LSM4, LSM5, LSP1, LTAP1, LUC7L3, LYPD6B, LYPLA2, LYPLAL1, LYSET, LYST, MACF1, MACROD2, MACROH2A1, MAD2L1, MAD2L1BP, MAD2L2, MAEA, MAGED2, MAGI3, MAOA, MAP1A, MAP1B, MAP1LC3B, MAP1LC3B2, MAP2, MAP3K20, MAP6, MAPK9, MAPRE2, MARCKSL1, MBNL1, MCF2L, MCL1, MCM3, MCM4, MCM5, MCM6, MCM7, MCMDC2, MCRIP1, MCRS1, MDH1, MDH2, MDK, MDM2, ME1, MEAF6, MECOM, MED13L, MED16, MED27, MED6, MELK, MEST, MET, METTL5, METTL9, MFAP2, MFSD2B, MGAT4C, MGME1, MGST3, MICAL1, MICU1, MID1, MIDEAS, MIEN1, MIF, MIMS2, MINDY3, MIS18A, MIS18BP1, MKI67, MKRN1, MLLT11, MLPH, MLXIP, MMACHC, MMADHC, MNS1, MOB1A, MOCS2, MORC4, MOXD1, MPHOSPH6, MPRIP, MPV17L2, MRFAP1, MRNIP, MRPL13, MRPL14, MRPL22, MRPL28, MRPL37, MRPL38, MRPL39, MRPL41, MRPL42, MRPL43, MRPL46, MRPL47, MRPL50, MRPL51, MRPS10, MRPS11, MRPS12, MRPS26, MRPS35, MRPS6, MRPS9, MSMO1, MSN, MSRA, MT-ATP6, MT-ATP8, MT-CO3, MT-CYB, MT-ND1, MT-ND2, MT-ND3, MT-ND4, MT-ND6, MTCH1, MTCH2, MTFR1L, MTHFD2, MTMR6, MTMR7, MTREX, MTURN, MTUS1, MTX2, MUC1, MUC4, MXD3, MXRA7, MYBL2, MYG1, MYH9, MYL12A, MYL12B, MYL12BP2, MYL6, MYL6B, MYLIP, MYO9A, MYSM1, MZT1, MZT2A, MZT2B, NAA15, NACA, NACA2, NAPA, NAPSA, NARF, NASP, NAV2, NAXE, NBEA, NBEAL1, NBPF10, NBPF14, NBPF19, NCAPD2, NCAPD3, NCAPG, NCAPH, NCBP2AS2, NCKAP1, NCOA1, NCOA7, NCSTN, NDC1, NDC80, NDNF, NDUFA11, NDUFA13, NDUFA7, NDUFA9, NDUFAB1, NDUFAF5, NDUFB10, NDUFB11, NDUFB2, NDUFB3, NDUFB7, NDUFB8, NDUFB9, NDUFS2, NDUFS4, NDUFS5, NDUFS7, NDUFS8, NECAP1, NEDD4L, NEDD9, NEIL3, NEK2, NEK7, NETO2, NEU1, NEUROD1, NEUROG3, NFAT5, NFKBIA, NGDN, NGRN, NHP2, NIBAN1, NIPBL, NIPSNAP1, NIT2, NKAIN2, NKIRAS2, NME1, NME1-NME2, NMU, NOL4, NOL7, NOSIP, NPC1, NPC2, NPDC1, NPIPB2, NPTN, NPTX1, NQO1, NR0B2, NR2F2, NR4A1, NR4A3, NRBP1, NREP, NRK, NRM, NSD1, NSD2, NSF, NSMCE4A, NT5DC2, NTHL1, NTS, NUBP2, NUCKS1, NUDC, NUDCD2, NUDT1, NUDT16L1, NUDT4, NUF2, NUP37, NUP50, NUP93, NUP98, NUSAP1, OAT, OAZ1, OBI1, OCIAD2, OCLN, ODC1, OFD1, OIP5, ORC4, ORC6, OS9, OSBPL9, OSGEP, OSTC, OTULINL, P2RX4, P3H2, PA2G4, PABPC1, PABPC4, PAFAH1B1, PAFAH1B3, PAICS, PAIP1, PAIP2, PAK3, PALMD, PAM, PAPSS2, PARK7, PARL, PARM1, PARP14, PARP2, PARP9, PARPBP, PAXBP1, PBK, PBRM1, PCBP4, PCDH9, PCF11, PCGF3, PCGF5, PCIF1, PCK2, PCLAF, PCLO, PCMT1, PCNA, PCP4, PCSK1, PCSK1N, PDCD11, PDCD6IP, PDE6D, PDGFD, PDGFRL, PDHA1, PDHB, PDIA6, PDLIM1, PDLIM3, PDLIM4, PDP1, PDXDC1, PDXP, PDZRN3, PEG10, PELI1, PEPD, PER1, PER2, PFKFB2, PFN1, PFN2, PGAM4, PGAP1, PGC, PGK1, PHACTR3, PHC2, PHF19, PHGDH, PHLDB2, PHTF2, PIK3C2A, PIMREG, PIN1, PITRM1, PJA2, PKIA, PKM, PLCB4, PLCL1, PLD3, PLEKHA3, PLEKHB1, PLEKHJ1, PLK1, PLK2, PLOD2, PLPP1, PLS3, PLSCR1, PMAIP1, PMF1, PMF1-BGLAP, PMPCA, PNISR, PNP, PNPLA4, PNPLA8, PNRC2, POC1A, POGLUT1, POLB, POLD2, POLD3, POLE2, POLR2E, POLR2F, POLR2G, POLR2I, POLR2L, POLR3K, POMP, PON2, POP5, POP7, POTEE, POTEF, POTEG, POTEI, POTEJ, PPARGC1A, PPHLN1, PPIA, PPIAL4A, PPIAL4C, PPIAL4E, PPIAL4F, PPIAL4G, PPIAP40, PPIAP59, PPIC, PPIH, PPIL3, PPL, PPME1, PPP1CA, PPP1CC, PPP1R14B, PPP1R3B, PPP1R7, PPP2R1A, PPP2R2A, PPP4C, PPP5C, PPP6C, PQBP1, PRADC1, PRC1, PRDX1, PRDX2, PRDX3, PRELID1, PREP, PREPL, PRIM1, PRKAR1A, PRKAR2A, PRKCZ, PRKDC, PRKRA, PRMT1, PRMT5, PROM1, PROS1, PROX1, PRPS2, PRR19, PRRC2C, PRSS1, PRSS23, PRUNE1, PRUNE2, PRXL2A, PSAP, PSAT1, PSD, PSEN2, PSIP1, PSMA2, PSMA7, PSMB1, PSMB5, PSMB6, PSMC1, PSMC2, PSMC3, PSMC3IP, PSMC4, PSMC5, PSMC6, PSMD1, PSMD13, PSMD14, PSMD2, PSMD4, PSMD6, PSMD7, PSMD8, PSMD9, PSME3, PSME4, PSMF1, PSMG1, PSPH, PSRC1, PTGES3, PTGES3L-AARSD1, PTMA, PTOV1, PTP4A1, PTPMT1, PTPN12, PTPN13, PTPN14, PTPN2, PTPRE, PTTG1, PUDP, PUM1, PUM3, PXDN, PXMP2, QDPR, QPCT, R3HCC1, RAB11A, RAB11FIP1, RAB18, RAB26, RAB30, RAB31, RAB32, RAB34, RAB3B, RAB3GAP1, RAB3GAP2, RAB40B, RAB5A, RAB5IF, RAB8A, RABEPK, RABGAP1, RACGAP1, RAD17, RAD21, RAD51AP1, RALGAPA2, RALY, RAMP1, RAN, RANBP1, RANBP17, RANBP6, RANGRF, RAPGEF2, RARB, RARS1, RASA4, RASA4B, RASD1, RASEF, RASSF6, RASSF7, RBBP4, RBBP7, RBBP8, RBFOX2, RBM14-RBM4, RBM38, RBM39, RBM4, RBM47, RBM4B, RBM5, RBM8A, RBMS3, RBMX, RBP1, RCBTB2, REL, REV3L, REXO2, RFC2, RFC3, RFC4, RFC5, RFK, RFX3, RGS16, RGS17, RGS2, RGS4, RHBDD2, RHBDF1, RHNO1, RHOB, RHOBTB3, RHOC, RIMKLA, RIMKLB, RIOK1, RMI1, RMI2, RMND5B, RNASE1, RNASE4, RNASEH1, RNASEH2A, RNASEH2B, RNASEK, RND3, RNF11, RNF187, RNF19A, RNF34, RNF5, ROBO1, ROGDI, RPA1, RPA3, RPAIN, RPL11, RPL12, RPL13A, RPL18, RPL21, RPL22, RPL23, RPL24, RPL26L1, RPL31, RPL34, RPL36A, RPL37A, RPL39, RPL4, RPL41, RPL5, RPL7A, RPL9, RPN1, RPP30, RPS12, RPS19BP1, RPS20, RPS21, RPS23, RPS24, RPS25, RPS27, RPS27A, RPS7, RPS8, RRAGA, RRBP1, RRM1, RRM2, RTCB, RTKN2, RTL8A, RTL8C, RTN4, RTRAF, RUBCN, RUMY1, RUMY2, RUMY3, RUMY4, RUNX1, RUNX1T1, RUVBL1, RWDD4, S100A10, S100A16, S100P, SACK1D, SAE1, SAMM50, SAR1A, SARNP, SAT1, SBDS, SCAMP1, SCAMP2, SCAMP3, SCAND1, SCARB2, SCD, SCG2, SCG3, SCG5, SCGB3A2, SCGN, SCIN, SCLT1, SCN3A, SCNN1A, SCO2, SDAD1, SDC1, SDC2, SDC4, SDCBP, SDF2, SDHAF2, SDHB, SDR39U1, SEC11C, SEC13, SEC16A, SEC22A, SEC24A, SEC24D, SEC31A, SEC61B, SEC61G, SELENBP1, SELENOK, SELENOW, SEMA3C, SEMA3E, SEPTIN10, SEPTIN11, SERF1A, SERF1B, SERGEF, SERINC1, SERINC2, SERPINA1, SERPINI1, SET, SETD2, SETD5, SETD6, SF3A3, SF3B5, SFPQ, SFTA2, SFTPA1, SFTPA2, SFTPB, SFTPC, SGCE, SGMS1, SGMS2, SGO1, SGO2, SH3BGRL3, SH3BP5, SH3GLB1, SH3YL1, SHANK2, SHISAL2B, SHMT2, SIK1, SINHCAF, SIPA1L2, SIRT2, SIVA1, SKA2, SKA3, SKIC3, SKIC8, SKIL, SKP1, SLAIN1, SLBP, SLC15A2, SLC16A1, SLC18A1, SLC19A1, SLC1A5, SLC22A31, SLC25A11, SLC25A35, SLC25A39, SLC25A4, SLC25A5, SLC25A6, SLC29A1, SLC29A3, SLC2A3, SLC2A8, SLC30A5, SLC34A2, SLC35A2, SLC35A4, SLC35B1, SLC36A4, SLC38A1, SLC38A3, SLC3A2, SLC40A1, SLC6A14, SLC75A1, SLC7A11, SLCO3A1, SLCO4C1, SLIRP, SLIT2, SLITRK6, SLPI, SLU7, SMARCB1, SMARCE1, SMC2, SMC3, SMC4, SMDT1, SMIM12, SMOC2, SMPD4, SMS, SMYD3, SNAP25, SNAPC1, SNRNP25, SNRNP40, SNRPA1, SNRPB, SNRPC, SNRPD1, SNRPF, SNRPG, SNRPN, SNURF, SNX14, SNX27, SNX32, SNX4, SOCS3, SON, SORL1, SOX2, SOX4, SP100, SPAG5, SPAG7, SPARC, SPATC1L, SPATS2L, SPC25, SPDL1, SPINK1, SPINK5, SPMIP5, SPRTN, SPTAN1, SPTSSA, SPTSSB, SQSTM1, SRF, SRI, SRM, SRP14, SRP54, SRPK1, SRSF3, SRSF4, SRSF7, SSB, SSRP1, SSU72, ST18, ST6GAL1, ST6GALNAC1, STAM, STARD10, STARD3NL, STAT3, STEAP4, STIL, STIP1, STK17A, STK25, STMN1, STMP1, STOM, STRADB, STRN3, STT3B, STX16, STX1A, STXBP1, STXBP4, SUCLG1, SULF1, SUPT20H, SUPT7L, SURF4, SUSD2, SVBP, SYNE1, SYNGR2, SYPL1, SYT11, SYT4, TAB3, TACC2, TACC3, TADA3, TAF10, TAF9B, TAGLN2, TAGLN3, TAOK3, TARS2, TAX1BP3, TBC1D19, TBC1D7, TBCA, TBCB, TBCC, TBCE, TBPL1, TCEA1, TCF12, TCF7L2, TCIM, TCN2, TCP1, TECR, TERF1, TERF2IP, TES, TEX10, TFAM, TGFB2, TGFBR2, TGIF2-RAB5IF, THOC3, THOC5, THRAP3, THSD8, THYN1, TIMELESS, TIMM10, TIMM17B, TIMM50, TIPARP, TIPRL, TJP1, TK1, TLE1, TLE5, TM4SF1, TM7SF3, TMED2, TMED5, TMEFF2, TMEM106C, TMEM11, TMEM131L, TMEM134, TMEM14A, TMEM160, TMEM163, TMEM167A, TMEM178A, TMEM183A, TMEM191B, TMEM191C, TMEM237, TMEM242, TMEM41A, TMEM47, TMEM50A, TMEM54, TMEM59, TMEM59L, TMEM60, TMF1, TMPO, TMSB15A, TMSB15B, TMSB4X, TMSB4Y, TMTC3, TNFRSF10B, TNFRSF12A, TNFRSF19, TNIK, TNNC1, TNS1, TNS3, TOMM34, TOMM5, TOP2A, TOR1AIP2, TOX, TOX3, TP53BP1, TP53I3, TPD52, TPD52L1, TPGS1, TPGS2, TPH1, TPI1, TPM3, TPM4, TPPP3, TPT1, TPTEP2-CSNK1E, TPX2, TRA2A, TRAF3IP2, TRAFD1, TRAIP, TRAM1, TRIB1, TRIB3, TRIM2, TRIM24, TRIM36, TRIM59, TRIP13, TRIP4, TRMT1L, TRMT5, TROAP, TRPC6, TSC22D1, TSC22D2, TSEN34, TSG101, TSN, TSPAN1, TSPAN13, TSPAN14, TSPAN7, TTC14, TTC4, TTK, TTLL7, TUBA1A, TUBA1B, TUBA1C, TUBA4A, TUBA4B, TUBB, TUBB2A, TUBB2B, TUBB3, TUBB4A, TUBB4B, TUBE1, TUBG1, TUBG2, TXN2, TXNDC12, TXNDC17, TXNDC5, TXNDC9, TXNIP, TXNL4A, TXNRD1, TYMS, UBA2, UBA3, UBAP1, UBE2B, UBE2C, UBE2F, UBE2H, UBE2J2, UBE2L6, UBE2QL1, UBE2S, UBE2T, UBL7, UBLCP1, UBR5, UBXN1, UCHL1, UCHL3, UCHL5, UCKL1, UCP2, UFC1, UFD1, UFL1, UGDH, UNC13B, UQCC1, UQCRC1, UQCRC2, UQCRFS1, USB1, USP1, USP11, USP15, USP18, USP3, USP33, USP53, USP6NL, USP9X, UTP11, UTP18, UTRN, VAMP2, VAT1, VBP1, VCL, VCP, VDAC2, VDAC3, VEPH1, VGLL1, VIL1, VKORC1, VMA12, VPS13A, VPS25, VPS26A, VPS28, VPS29, VPS37A, VPS72, VRK1, VTA1, VTI1B, WAC, WARS1, WASF1, WBP2, WDCP, WDR12, WDR18, WDR45, WDR6, WDR72, WDR77, WFDC2, WIF1, WRAP73, WSB1, WSB2, WWC2, WWTR1, XBP1, XRCC5, XRCC6, YAP1, YBX3, YIPF3, YOD1, YRDC, YTHDC1, YWHAE, YWHAH, YWHAQ, YWHAZ, ZBTB18, ZBTB43, ZBTB44, ZCCHC17, ZCRB1, ZDHHC12, ZDHHC9, ZFAND5, ZFAND6, ZFP36, ZFP36L1, ZFP36L2, ZFR, ZKSCAN1, ZMAT4, ZMAT5, ZMYND8, ZNF195, ZNF24, ZNF3, ZNF521, ZNF593, ZNF622, ZNF638, ZNF706, ZNRD2, ZPR1, ZWILCH, ZWINT, ZXDB

Column: STEM-39-156-s018.xlsx-Supplementary_Table_6-Multiple_gene_list_for_the_analysis_of_Figure_5D
Caption: in the primary 2D‐AT1‐like cells overlapped with those in primary AT1 (Figure S8A and **Table S6**)  Supplementary Table 6 The multiple gene lists for the analysis of HFLF or primary AT1, iAT1, and primary 2D‐AT1‐like cells  Click here for additional data file
Genes (467): A1BG, A2M, ABCA1, ABCA8, ABLIM3, ACTN1, ADAM9, ADAMTS1, ADAMTS2, ADD3, ADGRA2, ADH1B, AHNAK, AK1, AKR7A2, ALDOA, ANGPT1, ANGPTL2, ANXA2R, ANXA5, ANXA6, APCDD1, APOBEC3C, APOE, ARHGEF40, ARID5B, ARL2, ARLN, ATP6V0E1, AXL, AZI2, B2M, BAG2, BASP1, BBLN, BGN, BICC1, BMP4, BNC2, BNIP3, BNIP3L, BTG1, C1R, C1S, C1orf21, C1orf54, C7, CALCOCO1, CALCOCO2, CALD1, CAMK2N1, CAPZB, CASP4, CAVIN1, CAVIN3, CBX6, CCDC80, CCL11, CCL2, CD248, CD302, CD81, CD82, CDC42EP1, CDC42EP5, CDH11, CDKN1A, CDKN2A, CDKN2C, CEBPB, CEBPD, CFD, CFH, CLEC11A, CLIC4, CLMP, CNN2, COL12A1, COL14A1, COL16A1, COL18A1, COL1A1, COL1A2, COL3A1, COL4A1, COL4A2, COL5A1, COL5A2, COL6A1, COL6A2, COL6A3, COL8A1, COPZ2, COX7A1, CREB3L1, CRISPLD2, CROCC, CRTC3, CSRP1, CTDSP2, CTHRC1, CYBRD1, CYGB, CYP1B1, DAB2, DCBLD1, DCN, DDR2, DHRS4L2, DIO2, DKK3, DNPEP, DSEL, DST, EDIL3, EEF2, EFEMP2, EHD2, ELN, EMILIN1, EMP1, EMP3, ENC1, ENG, ETS2, EVA1B, EXT1, FAM114A1, FAM13C, FAM162A, FAT4, FBLIM1, FBLN1, FBLN5, FBN1, FBXO17, FEZ1, FGF7, FGFR1, FHL1, FHL2, FIBIN, FKBP11, FKBP7, FN1, FOS, FOSB, FOSL2, FOXF1, FOXF2, FOXN3, FOXO3, FST, FSTL1, FSTL3, FTH1, FTL, FXYD1, FZD1, GABARAPL1, GADD45B, GAS6, GLIPR1, GNB4, GNG11, GPC6, GPX1, GPX3, GREM1, GRK5, GSN, GUCY1B1, GUK1, GYG1, GYPC, H2AC6, HAS2, HBP1, HCFC1R1, HIC1, HIF1A, HILPDA, HLA-B, HLA-C, HOXA3, HOXA5, HOXB2, HOXB4, HOXB5, HOXB6, HS6ST1, HSPB1, HSPB6, IER2, IER3, IFI16, IFI27L2, IFITM1, IFITM2, IFITM3, IGF1, IGFBP4, IGFBP5, IL1R1, INMT, IRS1, ITGBL1, ITM2B, JAK1, JUNB, KANK2, KLF10, KLF4, KLF9, KRT10, LAMA2, LAMA4, LAMB1, LAMC1, LAPTM4A, LDHA, LDOC1, LGALS1, LGALS3, LHFPL6, LIMS1, LITAF, LMCD1, LMNA, LMO4, LOXL1, LOXL2, LRP1, LRRC17, LSAMP, LTBP1, LTBP2, LTBP4, LUM, LURAP1L, LY6E, MAF, MARCKS, MARVELD1, MCL1, MDFI, MEIS1, MFAP2, MFAP4, MFGE8, MGP, MME, MMP14, MMP2, MMP23B, MOXD1, MPC2, MRC2, MSRB2, MTCH1, MVP, MXRA8, MYLK, NBEAL1, NBL1, NENF, NEXN, NFE2L2, NFIA, NFIC, NFIX, NFKBIA, NHERF2, NID1, NLRP1, NNAT, NNMT, NOPCHAP1, NR2F1, NR4A1, NR4A2, NREP, NRP1, NRP2, NUPR1, OGN, OLFML3, OSR1, OSR2, OST4, P4HA1, P4HA2, P4HA3, PAPPA, PBX1, PBX3, PCDH18, PCOLCE, PDE5A, PDGFRA, PDGFRB, PDLIM2, PDLIM7, PFDN5, PHLDA1, PHLDA3, PID1, PIK3R1, PLAC9, PLAT, PLEKHH2, PLEKHO2, PLPP3, PLSCR1, PLXDC2, PMP22, PNRC1, POSTN, PPIC, PPP1CB, PPP1R14A, PPP1R15A, PTCH1, PTGER1, PTGER2, PTK7, PTN, PTPRG, QSOX1, RAB13, RAB31, RAB34, RAB8B, RARRES2, RBMS1, RCN3, RDH10, REXO2, RGS10, RHOBTB3, RHOC, RIN2, ROBO2, RORA, RPL10, RPL12, RPL13, RPL13A, RPL15, RPL17, RPL18A, RPL3, RPL31, RPL34, RPL36, RPL7, RPS10, RPS12, RPS18, RPS19, RPS2, RPS25, RPS27L, RPS6, RPS8, RRBP1, RSPO3, RTL8C, RUNX1T1, S100A13, S100A6, S1PR2, SAMD11, SAR1A, SAT2, SCARB2, SCN7A, SELENOM, SELENOP, SEPTIN11, SERPINE2, SERPINF1, SERPING1, SERTAD1, SETBP1, SGCD, SGK1, SH3BGRL, SH3BGRL3, SH3D19, SH3PXD2A, SH3PXD2B, SHISA3, SLC16A3, SLC2A3, SLC38A5, SLC6A6, SLITRK6, SMPDL3A, SMTNL2, SNAI2, SNX3, SOCS1, SOCS3, SORBS3, SPARC, SPARCL1, SPON2, SPRY1, SPTSSA, SRGAP1, SRPX, STAT2, STAT3, TACC1, TAGLN, TAGLN2, TAX1BP3, TBX2, TBX3, TCEAL7, TCF21, TCF4, TFPI, TGFB1, TGFBI, THBS1, THY1, TIMP1, TIMP2, TIMP3, TM2D2, TMEM176A, TMEM176B, TMEM45A, TNC, TNFRSF1A, TNFRSF21, TNS2, TP53I3, TPI1, TPM2, TPM4, TPST1, TPT1, TSC22D1, TSC22D3, TSPAN5, TSPO, TUBB6, TWSG1, TXNIP, VAMP5, VIM, WIPI1, WNT2, WSB1, YBX3, ZBTB16, ZCCHC24, ZEB2, ZFP36, ZFP36L1, ZFP36L2, ZMAT3, ZNF503, ZYX

Column: STEM-39-156-s018.xlsx-Supplementary_Table_6-Multiple_gene_list_for_the_analysis_of_Figure_S8A
Genes (297): AASS, ACTB, ADH5, ADK, AGER, AJUBA, AKR1C1, AKR1C2, AKR1C3, AKR1C4, ALDOA, ANAPC13, ANKRD1, ANOS1, ANXA1, ANXA2, ANXA3, ANXA4, ANXA5, AP2M1, AQP4, ARCN1, ARF4, ARL6IP5, ARLN, ARPC1B, ARPC2, ARPC3, ARPC5, ASAH1, ATP6V0D1, AVPI1, B2M, BAAT, BEST1, C1orf116, CALM2, CALU, CAPN6, CAV1, CAV2, CCDC68, CCN2, CCND1, CCND2, CCND3, CCPG1, CD46, CD47, CD55, CD9, CDC42, CDC50A, CDH3, CHN1, CHURC1-FNTB, CIB1, CLDN6, CLDN7, CLIC5, CNBP, CNN3, COL4A3, COMMD5, COPB2, COPE, CPM, CRABP2, CRLF1, CSRP2, CTSA, CTSH, CYB5A, CYB5R1, DAP, DCPH1, DDOST, DERA, DHCR24, DNAJB1, DOLK, DSTN, EDN1, EDN3, EFEMP1, EFNA1, EGFR, EHD2, EMG1, EMP2, ENO1, ERO1A, ERP27, FAM107B, FASTKD2, FBLN5, FNDC3B, FOLR1, FTH1, FTL, FZD2, FZD5, GDE1, GDF15, GINM1, GJA1, GMFB, GPRC5A, GSTM3, GSTP1, HEATR5A, HEXA, HLA-A, HMGA1, HOPX, ICAM1, ICAM4, IDI1, IFITM1, IFITM2, IFITM3, IFNGR1, IFNGR2, IFT57, IGFBP7, IQCJ-SCHIP1, ITGB1, ITGB6, ITM2B, KANTR, KDELR3, KDF1, KLF5, KLHL12, KLHL5, KREMEN1, KRT18, KRT19, KRT4, KRT8, LAMA3, LAMC1, LAMP2, LAPTM4A, LDHB, LYPLA2, LYPLAL1, LYSET, ME1, MICU1, MID1, MMACHC, MOB1A, MRPL14, MRPL43, MRPL50, MRPS12, MRPS26, MRPS35, MSN, MTCH1, MXRA7, MYL12A, MYL12B, MYL12BP2, MYL6, MYL6B, NCOA7, NCSTN, NDNF, NEDD9, NEK7, NIT2, NQO1, NRBP1, NRK, OAT, OSBPL9, OSGEP, P2RX4, P3H2, PALMD, PDLIM1, PFN1, PHACTR3, PHLDB2, PLOD2, PLS3, PMAIP1, PNP, PNPLA4, PON2, POTEE, POTEF, POTEG, POTEI, POTEJ, PPIC, PPP1R3B, PRDX1, PREP, PRKCZ, PSMC2, PSMD13, PTP4A1, PTPN14, PUDP, RAB31, RAB32, RAB34, RAB3GAP1, RAB5A, RAB5IF, RANBP17, RARB, RASSF7, RBBP8, REXO2, RHOC, RPN1, S100A10, S100A16, SAR1A, SBDS, SCAMP2, SDC2, SDCBP, SDF2, SEC13, SEC22A, SEC31A, SELENOW, SEMA3C, SEMA3E, SEPTIN10, SKP1, SLC15A2, SLC29A3, SLC2A3, SLC40A1, SLC75A1, SNAPC1, SNX14, SNX4, SPAG7, SPARC, SPTSSB, SRI, SRP54, ST6GALNAC1, STOM, STRADB, STT3B, SURF4, SYNGR2, SYPL1, TAGLN2, TAX1BP3, TBC1D7, TES, TGIF2-RAB5IF, TM4SF1, TMED2, TMEM11, TMEM50A, TMEM54, TMEM59L, TNFRSF12A, TNNC1, TNS3, TPI1, TPM3, TPM4, TRAM1, TRMT1L, TRPC6, TSEN34, TSPAN13, TSPAN14, TXNDC5, TXNRD1, UBLCP1, UGDH, UQCC1, VEPH1, VGLL1, WARS1, WDCP, WDR18, WDR72, WFDC2, WIF1, WWC2, YIPF3, ZFP36L1, ZNF593, ZXDB
